Paper: PMC3891310
Source: Rummagene, which extracts columns of genes from supplementary tables. Genes are given as human symbols even where the study used another organism, and not in the table's order.

Column: 1471-2105-14-S13-S3.nxml--Gene
Caption: SNPs identified by recent GWASs as being highly associated with breast cancer (see Table **4**)  List of breast cancer associated SNPs reported by recent genome wide association studiesFGFR2TLR1/TLR6RELNTNRC9/LOC643714MAP3K18qLSP1COL1A1FLJ45743ABCC42q35PHKA/HDAC8A2BP1ECHDC1/RNF1465p12MRPS301p11.2RAD51L1SLC4A7STXBP4
Genes (11): LSP1, COL1A1, MAP3K1, RAD51B, SLC4A7, FGFR2, RELN, STXBP4, RBFOX1, ABCC4, MRPS30
